Paper: PMC8795503 (part 1 of 2)
Source: Rummagene, which extracts columns of genes from supplementary tables. Genes are given as human symbols even where the study used another organism, and not in the table's order.

Column: pnas.2114314119.sd04.xlsx-Dataset_S4A-AOA2-P1
Genes (246): ABCB1, ACSM3, ADA2, ADAP1, ADGRA3, AHR, AKT3, ANKRD50, ANO10, ANO5, ANXA1, APOBEC3B, APP, ARHGAP6, ARHGEF28, ARHGEF3, ARL4A, ASCL1, ATP1B1, ATP8B1, ATXN7L1, B3GALNT1, BANK1, BCHE, BIRC7, BLVRB, CCDC198, CCL4L1, CCR6, CD109, CD180, CD244, CD28, CD9, CD96, CDC42BPA, CDCP1, CDH2, CEMIP2, CEP15, CFAP263, CHL1, CLMN, CNN3, CNR1, CPXM1, CRIM1, CXCR4, CYP1A1, CYP7B1, DAAM1, DDAH1, DDX60, DDX60L, DLGAP1, DPP4, DPYD, DTX3L, EGLN3, ENDOD1, ENPP2, EPB41L5, EPC1, EPDR1, EPHB1, EPS8, ERICH5, ETV4, F13A1, FABP3, FAM13A, FBN1, FCGR2B, FCRL5, FHOD3, FILIP1, FLT1, FNIP2, FRK, FXYD2, GABRA4, GAS2, GAS2L3, GCNT3, GDA, GJC1, GK, GMPR, GNG11, GPC4, GPM6A, GPR63, GRIA3, GUCY1A1, GUCY1B1, GYPE, H2BC12, HERC5, HERC6, HEY1, HNF1B, HNF4G, HOOK1, HPCAL1, IFI27, IFI44, IFI44L, IFI6, IFIT1, IFIT3, IFNG, IGK, IL10, IL17RB, IL1R1, IL6ST, IL7, INPP4B, IPCEF1, IRAK3, ISG15, ITGB8, ITM2B, KCNJ15, KCNK1, KL, LILRA4, LIN7A, LIPH, LMO3, LRMDA, LRP12, LRRK2, LY9, LYPD6B, MAB21L3, MACC1, MAP4K4, MAP7D2, MBOAT2, MCTP2, ME1, MGMT, MMP7, MNDA, MSL3, MTTP, MUC13, MX2, MYO6, MYRF, NAP1L2, NCALD, NCKAP5, NFIL3, NSG1, NTRK2, OAS1, OAS3, P2RY8, PARP9, PATJ, PBX3, PDCD1LG2, PDGFD, PEX5L, PHLDA1, PIEZO2, PLA1A, PLAC8, PLD1, PLOD2, PLSCR1, POMC, PON2, PPARG, PPIC, PRELID2, PRKCH, PRRX1, RAB38, RASSF6, RB1, RBMS3, RBPMS, RBPMS2, RGS1, RGS13, RGS20, RND3, RNF144B, RNF180, RNF217, ROBO1, RSAD2, S100A4, S100A6, SAMD9, SAMD9L, SASH1, SDC4, SELL, SERINC2, SERPINB1, SHOX2, SLC19A2, SLC27A2, SLC37A2, SLC7A11, SLCO4C1, SLFN11, SLFN12L, SMIM14, SNTB1, SNX24, SNX9, SPART, SPATS2L, SPRED1, SPRY2, SPTSSB, ST3GAL5, STC2, STEAP1, STEAP2, TBX15, TENT5A, TFPI2, TIGD2, TMEM242, TMTC1, TNFRSF21, TNFSF10, TNFSF13B, TNFSF4, TNIP3, TOM1L1, TRPS1, TVP23A, UBD, WASHC3, WFDC2, WWTR1, ZBED2, ZNF559, ZNF880

Column: pnas.2114314119.sd04.xlsx-Dataset_S4A-AOA2-P2
Genes (229): ABLIM1, ADGRE2, ADTRP, AICDA, AIF1, ALOX5AP, ANKH, ANKRD37, AP1S3, APP, ARHGAP25, ARHGEF5, ASB2, ATP11A, ATXN1, ATXN7L1, BANK1, BAZ2B, BCAT1, BCL11A, BEX4, BTLA, CACNB4, CBLB, CCDC144A, CCDC74A, CCL4, CD200, CD200R1, CD28, CD302, CD47, CD84, CDCA7, CDCA7L, CDH1, CDK5R1, CEACAM21, CLIC2, CLIC4, CMKLR1, CMTM7, CNTLN, CPNE2, CR1, CR2, CREB5, CTNND1, DENND5B, DMKN, DNAH17, DNASE1L3, DNMBP, DPYD, DRAM2, ECI2, EEIG2, EGR1, EGR2, EGR3, EPB41, EPC1, ERAP2, EXPH5, FABP3, FAM81A, FBXO16, FFAR2, FKBP5, FMNL2, FYN, FZD3, GAB2, GATM, GCHFR, GIMAP5, GLT1D1, GLUL, GMPR, GNG7, GPAM, GPR146, GPR160, GRAP2, GTSF1, HAVCR2, HDIP1, HERPUD1, HILPDA, HLA-DQA1, HLA-DQB1, HMOX1, HNRNPLL, HOMER1, HSPB1, ID3, IFITM3, IFNGR1, IFT57, IGK, IL12RB2, IL18R1, IL23R, INPP5F, ITGB1, JAM2, JARID2, KDM5B, KLF3, KLF7, KLHL6, LAPTM4B, LBH, LEF1, LGALSL, LRRC37B, LST1, MCCC1, MED13L, MGAT5, MGST2, MYADM, MYH10, MYO1D, NEFH, NETO1, NFIL3, NIBAN1, NIBAN3, NME8, NRCAM, NRIP1, NT5E, OAT, OCLN, OR2D2, P2RX5, P4HA2, PDE6G, PHACTR2, PHLPP1, PHYH, PIEZO2, PIK3AP1, PIK3R5, POMC, PRAG1, PRKCE, PTGR1, PTK2, PTPRJ, PXDN, PXK, PYHIN1, RAB11FIP1, RAB20, RAB27A, RAB31, RFC1, RGCC, RNASE6, RRAGD, RUBCNL, SACS, SAMSN1, SCIMP, SEL1L3, SERPINB10, SH3BP5, SHISA3, SLAMF6, SLC23A2, SLC2A3, SLC44A1, SLC44A5, SLC7A7, SMIM14, SPINT2, SSBP2, ST6GAL1, STK17B, STOM, SV2B, TBC1D2B, TC2N, TDRD1, TGFBR3, TLR7, TMEM123, TMEM154, TMEM268, TMEM65, TMPRSS3, TOX, TRERF1, TSPYL5, TUBA8, TUBB2B, TXNIP, UST, UTS2, VDR, VPREB3, VPS37A, WNK1, WWC3, XCL1, XYLT1, ZNF154, ZNF253, ZNF275, ZNF318, ZNF320, ZNF334, ZNF395, ZNF439, ZNF486, ZNF660, ZNF681, ZNF682, ZNF714, ZNF724, ZNF730, ZNF737, ZNF813, ZNF814, ZNF83, ZNF90, ZNF93

Column: pnas.2114314119.sd04.xlsx-Dataset_S4A-AOA2-P3
Genes (150): AGAP4, AICDA, AK4, ALDH1L2, ALDOC, ALOX5, ANKRD18A, ANKRD36, ANKRD36B, ANXA1, ARHGAP25, AS3MT, BANK1, BBS2, BMF, BNIP3, CA2, CA5B, CABLES1, CADM1, CCL3L1, CCL4L1, CD28, CEMIP2, CLEC2B, CLEC2D, CNOT6L, CNTLN, CYP7B1, DENND1B, DGKD, EEIG1, EGLN3, ELAPOR2, ENOSF1, EPHX2, FAM169A, FAM24B, GAS7, GEM, GIMAP5, GIMAP7, GNPDA1, GOLGA6A, GOLGA8A, GOLGA8B, GPR160, GPX7, GSTT1, H1-1, HCK, HILPDA, ID3, IFTAP, IGF2BP1, IGK, IL1A, IL32, IMPACT, KCNN3, KLF12, LEF1, LGALS14, LRP2BP, LRRFIP1, LYPD6B, MAP3K20, MAP4K3, MEF2A, MEGF9, MKNK2, MNMIP1, MT1E, MT1G, MT1H, MT1X, MT2A, MXI1, MYADM, NCKAP1, NEFH, NPNT, NRN1, OAT, OXR1, PAIP2B, PFKFB4, PIK3R6, PLXDC2, PPFIBP1, PPP1R16B, PRKCA, PTCH1, PTGR1, PYGL, RAB13, RASA4, RCBTB2, RIMKLA, RIMKLB, RNASET2, S100A4, SBF2, SCAPER, SGMS1, SINHCAF, SLC16A3, SLC2A3, SLC7A7, SMAD1, SMG1, SMN1, SNX9, SPDYE1, SPDYE2, SPDYE5, SPDYE8, SPIRE1, SPSB1, STC2, TCAF2, TCIRG1, TDRKH, TEAD1, TES, TIAM2, TNF, TOM1L1, TOX, TRIM61, TSPYL5, TTLL3, TUBA8, UCHL1, ULK2, USP53, VEGFA, VPS37A, WDFY1, WDR33, WEE1, WNK1, ZBTB25, ZBTB38, ZFHX4, ZFP36, ZNF280B, ZNF318, ZNF730, ZYG11A

Column: pnas.2114314119.sd04.xlsx-Dataset_S4A-AOA2-P4
Genes (194): ACP6, ACSM3, ADGRE2, ANKEF1, ANKH, ANXA1, ARHGAP6, ARMCX1, ASCC1, B3GALNT1, BANK1, BEX2, BEX4, C1orf162, CADM1, CAMK1D, CARD16, CASP1, CBLB, CCL17, CCR8, CD151, CD1C, CD24, CD80, CD84, CDH1, CEP15, CETP, CFP, CLC, CLIC2, CLNK, CLYBL, CR1, CR2, CSTA, CTTN, CXCL10, CXCL9, CXCR4, CXCR5, CYP7B1, DBN1, DEFB4A, DNASE1L3, DRC8, DSC2, DSC3, EDNRA, EEIG2, EGLN3, EIF4A2, ENPP2, EPB41L5, EPC1, EPHX2, ERV3-1, ESAM, EXPH5, FABP3, FEZ1, FSD1L, FXYD2, GATA3, GBE1, GJC1, GLIPR1, GNA15, GNAI1, GNG8, GPR55, GRAMD1B, GSTA4, HABP4, HCAR3, HECW2, HEY1, HLA-DPB1, HNF1B, HOOK1, IFNGR1, IGF1, IGK, IL13, IL17RB, IL18R1, IL1A, IL1B, IL1R1, IL1R2, IL6, IL7R, ITGB8, ITM2A, KBTBD8, KCND2, KDM5B, KIF21A, KLF3, KLRK1, KMO, LAPTM4B, LEF1, LMO7, LRIG1, MAB21L3, MAP1B, MGST1, MLLT11, MMP7, MNDA, MPEG1, MT1E, NCALD, NETO1, NFKBIZ, NIBAN1, NLRP2, NRCAM, OCLN, OR2T29, OR2T3, OR2T34, OR2T5, PAG1, PCGF2, PERP, PHACTR2, PHGDH, PITPNC1, PKIG, PLA1A, PLS3, POLR2J3, PON2, PRRX1, RAB31, RASSF6, REC8, RIMKLB, SERINC2, SERPINB10, SERPINB9, SLAIN1, SLC16A9, SLC35D2, SLC7A7, SNRPN, SPARC, SPART, SPIN3, SPINT2, STEAP1, TBC1D30, TC2N, TEAD1, TESPA1, TIAM2, TIMP1, TMEM164, TMEM255A, TNFRSF1A, TNFRSF9, TOX, TRAF1, TRPS1, TSPYL5, TUBB2B, ULK4, UST, UXS1, VCAN, VLDLR, XCL1, ZG16B, ZNF215, ZNF32, ZNF43, ZNF433, ZNF486, ZNF558, ZNF559, ZNF625, ZNF660, ZNF681, ZNF682, ZNF714, ZNF717, ZNF724, ZNF730, ZNF737, ZNF814, ZNF880

Column: pnas.2114314119.sd04.xlsx-Dataset_S4B-AOA2-P1
Genes (166): ACER2, ADAM23, ADGRE2, ADM, ADTRP, AFF3, AKAP6, ANKRD13A, ANKRD37, APBB2, ARL15, AUTS2, BAIAP2L1, BLK, BMP4, C1QTNF9B, CA2, CBLB, CCDC126, CCDC144A, CCDC74A, CDH1, CMTM7, CNOT6L, CR1, CR2, CRY1, CXCL10, CYB5R2, CYP1B1, DENND5B, DNMBP, DSC3, DTX4, EEIG1, EEIG2, EHD1, EHHADH, ELK3, F2R, FABP6, FAM221A, FFAR2, FGD6, FLOT2, FRMD4A, FRMD4B, FUCA1, FZD6, GAB1, GAB2, GIMAP4, GIMAP5, GIMAP6, GIMAP7, GIMAP8, GLUL, GPR160, GPR183, GRAP2, GSTM1, HAVCR2, HCK, HDAC9, HDIP1, HECW2, HLA-DQA1, HLA-DQB1, HMOX1, HMX2, HPGDS, HSPA1A, HSPA1B, ID3, IL12RB2, IL18R1, IL1A, IL1B, INPP5F, ITGB1, ITM2A, JAK1, JAK2, JAM2, KIF13A, LAPTM4B, LCP2, LEF1, LGALSL, LRP2BP, MAP3K7CL, MED13L, MEIS2, MGAT5, MOXD1, MPEG1, MSRA, MT1A, MT1E, MT1F, MT1G, MT1H, MT1X, MT2A, MYB, MYBPC2, MYH10, MYO1F, NEXMIF, NIBAN1, NIBAN3, NOTCH2, NPNT, NRCAM, NRIP1, PERP, PFN2, PITPNC1, PLAAT2, PLCL2, PLS3, PRF1, PRKCI, PRKD3, PSTPIP2, PTGR1, PTK2, PTPN20, PTPRJ, PTPRS, QPCT, RGS16, RGS6, RGS9, RRAGD, SEL1L3, SETBP1, SETX, SH3BP5, SHISA3, SLC35D2, SMARCA2, SOCS2, SPACA5, SPARC, TBC1D30, TESC, TEX15, TGFBR3, TNFRSF19, TOX, TP53INP1, TP63, TPRG1, TRAM2, TRERF1, TUBA8, TUBB2A, UBASH3B, UCHL1, UGT2B15, UGT2B17, UGT2B7, VPS37A, XYLT1, YPEL2

Column: pnas.2114314119.sd04.xlsx-Dataset_S4B-AOA2-P2
Genes (356): ABCA12, ABCC9, ACP3, ACTN1, ADGRA3, ADGRL2, AHNAK, ALDH1A1, ALOX5, AMOTL1, ANK1, ANKRD29, ANKRD50, ANO10, ANO5, ANPEP, ANXA1, ANXA3, AOC1, APBB2, APLP2, APOL1, AQP9, ARHGAP24, ARHGEF11, ARHGEF28, ARRB1, ASCL1, ASPA, ASPH, ATP1B1, AVPR1A, BACE2, BMERB1, BMP2K, BORCS7, BSG, C14orf132, CADM1, CALD1, CAPG, CAPN2, CARMIL1, CASK, CASP1, CAVIN3, CCDC198, CCR6, CCSER1, CD109, CD244, CD44, CD9, CDC42BPA, CDC42EP4, CDCP1, CDH2, CFAP20DC, CGNL1, CHI3L1, CHL1, CHMP4C, CLDN1, CLDN10, CMBL, CNN3, COLEC10, CPM, CPNE4, CPPED1, CPXM1, CRYBG3, CRYM, CSAG2, CST3, CT45A1, CT45A2, CT45A3, CT45A5, CT45A6, CTAG2, CXCL10, CXXC4, DAAM1, DAAM2, DACT1, DAPK1, DDAH1, DDR2, DDX60L, DENND2D, DIP2C, DLGAP1, DNAH14, DNAI3, DNAJC6, DOCK5, DOCK9, DTNA, DZIP1, EDN1, EFHC1, EFNA5, EGLN3, ENC1, EPB41L5, EPDR1, EPHB1, EPS8, ERRFI1, EVC, EVC2, F13A1, F5, FAM149A, FAM169A, FAR2, FARP1, FAT1, FBN1, FERMT1, FHOD3, FLNA, FLRT3, FN1, FNIP2, FXYD2, FZD7, GABRA4, GABRQ, GBP4, GLB1L, GLB1L2, GLCE, GLIS3, GOLM1, GPC4, GPC6, GRAMD2B, GRIN2A, GRN, GUCY1A1, GUCY1B1, H1-1, HCAR3, HEY1, HFE, HGF, HNF1B, HNF4G, HOOK1, HTR2B, ICA1, ID2, IFI6, IFTAP, IGFBP3, IL12B, IL13, IL17RB, IL1R1, IL6, IL6ST, INPP1, INPP4B, IPCEF1, ITGB3, ITM2B, ITPK1, IVL, JAG1, JUP, KCNJ2, KCNJ3, KCNK1, KCNK5, KCNN3, KCNV1, KIAA1671, KIF16B, KRTAP17-1, LAD1, LAMA3, LCE1B, LCE1C, LGALS3BP, LHX2, LIPN, LMNA, LRMDA, LRP12, LRRC1, LRRK2, MAL, MAP7D2, MB21D2, MBOAT2, MIA, MLF1, MMP16, MMP7, MT2A, MTCL3, MUC13, MYRF, NAAA, NBEA, NCALD, NCAM2, NCF4, NCKAP5, NDFIP1, NEDD4L, NEO1, NFIB, NHSL1, NIM1K, NOL4, NOTCH1, NPNT, NRP1, NSG1, NTRK2, OCRL, OSBPL6, PARD3, PARM1, PARP12, PAX9, PDCD1LG2, PER3, PERP, PEX5L, PFN2, PHLDA1, PHLDB2, PILRA, PLA1A, PLAC8, PLAU, PLD1, PLK2, PLOD2, PLS3, PLXDC2, POF1B, POLR2J3, POU2F3, PPIC, PRDM1, PRF1, PRSS12, PRSS50, PTPN13, PTPN14, PTPRE, PTPRK, PTPRM, PYGL, RAB13, RAB32, RAB38, RAB39A, RAB3C, RASSF4, RBP1, RBPMS2, RGS13, RGS2, RHOBTB3, RHPN2, RND3, RNF157, ROBO1, ROR2, RORB, RPS6KA6, S100A11, S100A2, S100A3, S100A6, SAA2, SAMD5, SASH1, SELL, SEMA3A, SERINC2, SERPINB1, SESN1, SGCB, SGMS2, SHOX2, SIX3, SLC19A2, SLC25A24, SLC43A2, SLC4A4, SLIT1, SMAD5, SNCA, SNX24, SNX7, SOX5, SPART, SPATA18, SPATA20, SPR, SPRR2D, SPRR2F, SPRR2G, SPRY2, ST6GALNAC2, STEAP1, STEAP2, SULF2, SVIL, SYNJ2, SYTL2, TBX15, TENT5A, TESC, TFAP2B, TGFBI, TLN2, TLR3, TMEM119, TMEM176A, TMEM176B, TMEM255A, TMEM51, TMTC1, TNFRSF11B, TNFRSF21, TNIP3, TOM1L1, TP53I3, TPD52L1, TPM2, TPRG1, TRAM2, TRIM55, TRPC1, TSPAN5, TSPAN7, TTLL7, UBD, UCHL1, VCL, VIM, VWDE, WDR17, WFDC2, WWTR1, ZDHHC14, ZNF462, ZNF804A

Column: pnas.2114314119.sd04.xlsx-Dataset_S4B-AOA2-P3
Genes (114): ADARB1, ALDH7A1, ASB2, ASCL1, B3GNT5, BEX4, CACNA2D1, CALCRL, CCL20, CCR8, CCR9, CD1C, CD2, CD36, CD38, CD9, CDCP1, CEACAM1, CEP15, CLDN1, CLDN16, CMKLR1, CMTM7, CPM, CPNE4, CSTA, CT45A1, CT45A2, CT45A6, CXCL10, CYP1B1, CYRIA, DDR2, DOCK9, DRC8, DSC2, DSG1, EFNA5, ENPP2, EPB41L4A, ERC1, EXPH5, F2R, FERMT2, FILIP1, FLOT2, GABRA4, GBP4, GNAQ, GPM6A, GRAMD1B, GRIN2A, GSTM1, GUCY1A1, GUCY1B1, HLA-DQB1, HLA-DRB5, HNF4G, HOOK1, ID2, IL13RA1, INPP5F, ISX, ITGB3, ITGB8, KLHL13, LHX2, LSAMP, LZTFL1, MAB21L3, MAP4K4, MEST, MGAT4A, MMP7, MUC13, NHSL1, NLRP2, NOL4, NPL, NRIP1, P2RX5, PDE10A, PECAM1, PFN2, PHYHIPL, PILRA, PLD1, PREX2, PTPN13, PTPRG, PTPRK, RAI14, RBPMS, RND3, RPS6KA6, SESN3, SIRPB1, SIRPG, SNX7, SPART, SPRY2, STEAP1, SV2B, TCEAL2, TMTC1, TNFRSF11B, TNFRSF9, TNFSF4, TUBB2A, TUBB2B, UBD, VCAM1, ZDHHC14, ZNF462

Column: pnas.2114314119.sd04.xlsx-Dataset_S4B-AOA2-P4
Genes (93): ACTN1, ACY3, AHI1, ALDH7A1, AMOT, ANKRD18A, APBB2, ARHGAP44, ARHGEF11, BACE2, C14orf132, C1orf21, CAVIN3, CBR3, CCL1, CCR1, CD27, CD33, CDON, CHI3L1, CKMT1A, CPEB1, CXCR3, DLGAP1, DNAJC6, EGFL6, FAM169A, FARP1, FCER1G, FERMT1, FERMT2, FYN, GAS7, GHR, GIMAP4, GNG12, GSTM1, GSTM2, GTSF1, GUCY1A1, HCK, HLA-DQA1, HLA-DQB1, IFI27, IFITM3, IFTAP, INPP4B, ITGB5, ITSN1, KCTD14, KHDRBS3, KIAA1217, KIAA1671, LAG3, LAMP5, LGALS3BP, MAGI1, MAN2A1, MEIS2, MGAT4A, NAPSA, NOL4, NRN1, NT5E, PARD3, PAX9, PDGFC, PFN2, PHYHD1, PIK3CG, PLD1, PRDM1, PTPN13, QPCT, RAB32, RND3, RNF152, ROBO1, SAA2, SCAMP5, SETX, TANC1, TBXT, TGFBR3, TIAM1, TMTC1, TNFSF4, TOM1L1, TRERF1, UCHL1, UNC13B, WWTR1, ZBTB38

Column: pnas.2114314119.sd02.xlsx-Dataset_S2F-Unnamed_11
Genes (37): ADAMTSL3, ANKRD55, ARHGAP26, BTG3, CADM2, CCR6, CNTN4, CROCC, DNTTIP2, DPH5, DPP10, DUSP22, ERO1A, FAM222B, FOXN2, HLCS, IGF2R, KLHL3, LCE3C, MASTL, MUC20, NME7, NRG3, OR52N5, PBX1, PCDH9, PDE4D, PIM3, PTPRJ, RPA1, SAP30BP, SCAPER, SESTD1, TRAPPC9, VDAC1, WWOX, ZFAT

Column: pnas.2114314119.sd05.xlsx-Dataset_S5A-AOA2-P1
Genes (516): ABCC9, ACP3, ADAMTS9, ADCY6, ADGRA3, ADGRE1, ADGRL2, ADORA2B, AGBL4, AGTR2, ALDH1L2, ALDH3B2, ALDOB, ALPL, AMIGO2, AMOTL1, ANK1, ANK3, ANKRD18A, ANKRD29, ANKRD50, ANKRD65, ANKS1B, ANO10, ANO5, ANOS1, ANXA1, ANXA3, AOC1, APELA, AQP3, AQP9, ARHGAP22, ARHGAP24, ARHGAP6, ARHGEF10L, ARHGEF28, ARK2C, ASB9, ASPA, ATP1B1, ATP8B1, AVPR1A, BAMBI, BCHE, BCO1, BICDL1, BIRC7, BMP2, BMP3, BNC2, C10orf67, C11orf21, C20orf204, CA4, CABP1, CACNA2D1, CACNB2, CADM3, CADPS2, CALD1, CAVIN2, CCDC198, CCL23, CCNA1, CCR6, CD101, CD244, CD28, CD96, CDC42BPA, CDC50B, CDCP1, CDH2, CDKL2, CEMIP2, CEP15, CERKL, CFAP20DC, CFAP69, CFTR, CGNL1, CHIA, CHL1, CHRDL1, CKMT1B, CLDN23, CLDN6, CLEC4C, CLU, CMA1, CNKSR3, CNN3, COL11A2, COL4A1, COL4A2, COL4A5, COLEC10, COLEC12, CPXM1, CRYAB, CRYM, CSRNP3, CSRP2, CTDSPL, CXCL13, CYP27A1, CYP2J2, CYP2S1, CYP7B1, CYS1, CYSLTR2, DAAM2, DACT1, DBNDD1, DCDC2, DDAH1, DDX60L, DGAT2L6, DLG2, DLGAP1, DLL1, DNAH17, DNAJC25-GNG10, DOC2A, DOK7, DPP4, DPY19L2, DRC4, DSCAML1, DTNA, EDNRB, EFNA1, ELAVL2, ELF3, EMX1, ENAM, ENPP2, ENTREP1, EPDR1, EPHB1, EPS8, EREG, ERICH5, ERLN, ESPN, EYA2, F5, FAM13A, FAM149A, FAM153A, FAM170B, FAM184A, FARP1, FAT1, FBN2, FCAMR, FCGRT, FCRL3, FCRL4, FGFR4, FHIP1A, FHOD3, FILIP1, FKBP10, FLRT3, FLT1, FMOD, FOXA3, FOXJ1, FOXP2, FRAS1, FRK, FRMD3, FSTL4, FUT4, FUT7, FXYD2, FZD5, FZD7, GABRB2, GAL3ST1, GAP43, GAPT, GAREM1, GAS2, GASK1A, GCOM1, GDA, GET1-SH3BGR, GFI1B, GLIS2, GMPR, GNG11, GPBAR1, GPR171, GPR26, GPR34, GPR85, GPRASP3, GREB1L, GRIA1, GRIA3, GRM8, GRTP1, GSTM3, GUCY1A1, GUCY1B1, HEBP1, HEPH, HERC6, HNF1B, HNF4G, HNMT, HOGA1, HOXA1, HOXC5, IFIT1, IFNA2, IFTAP, IGF2BP1, IGFBP3, IGFBP6, IGFBPL1, IGSF1, IL11, IL12B, IL17RB, IL1R1, IL1RN, ILDR2, INHBA, INPP4B, INSL3, IPCEF1, IRS2, IRX6, ITIH1, JMJD7-PLA2G4B, KANK1, KCNH4, KCNJ15, KCNJ3, KCNK1, KCNN2, KCNV1, KCNV2, KIAA1217, KIAA1614, KIF6, KL, KLF15, KLF4, KRABD1, KRTAP17-1, KRTAP29-1, LAMA1, LAMB1, LARGE2, LCE1E, LDLRAD3, LHCGR, LHFPL1, LILRA4, LILRB3, LIN7A, LIPG, LIPN, LMO3, LRMDA, LRP12, LRRK2, LYPD6, LYPD6B, MAB21L3, MACROD2, MAEL, MAFA, MAP4K4, MAP7D2, MAPK4, MCTP2, MEF2B, MERTK, MMP15, MNX1, MOB3B, MOCS1, MSX1, MTCL3, MTTP, MUC13, MYEOV, MYH6, MYRF, MYRIP, NACC2, NAP1L2, NCKAP5, NECTIN4, NEFH, NEURL3, NFIB, NFIL3, NHSL2, NKAIN1, NLRP11, NLRP3, NMRK2, NOVA1, NPC1L1, NPFFR2, NRP1, NSG1, NTRK2, OLIG1, OPRM1, PADI2, PARD6G, PATJ, PCDH9, PCDHGA10, PCDHGA12, PCDHGB1, PCSK6, PDCD1LG2, PDGFD, PDX1, PEG3, PGM5, PHETA2, PHLDA1, PHLDB2, PHYHD1, PHYHIPL, PIEZO2, PILRA, PIWIL4, PKP2, PLA1A, PLCL1, PLD1, PLEKHA6, PLEKHG3, PLOD2, PLPP2, PLPP3, PLXDC2, PLXNA4, POLR2J2, POU3F1, PPARG, PPP1R9A, PRICKLE1, PRKCZ, PRKG1, PRKG2, PRLR, PRODH, PRSS16, PRSS21, PTPRG, PTPRK, PTPRM, PWWP2B, PXDN, PXDNL, RAB32, RAB38, RAB42, RASSF10, RASSF6, RBMS3, RBP1, RBPMS, RGL3, RGPD1, RGS13, RGS22, RHOU, RIMS2, RIMS3, RIPPLY3, RNF180, RNF217, RNF43, ROBO1, ROR1, S100A4, S100A9, SAA2, SAMD12, SAMD5, SARDH, SASH1, SCIN, SCML1, SCN4B, SCUBE2, SDC3, SDC4, SELENOP, SERINC2, SERPINB1, SERPINF2, SFRP1, SGMS2, SH3RF3, SHANK2, SHC3, SHOX2, SIGLEC15, SLC10A2, SLC25A24, SLC27A2, SLC2A13, SLC44A5, SLC4A4, SLC8A1, SLCO2B1, SLCO4C1, SLFN12L, SMOX, SMPDL3A, SNTB1, SNX24, SNX7, SOAT2, SORBS2, SORCS3, SOX13, SOX5, SOX8, SP8, SPACA3, SPART, SPATS2L, SPEF2, SPRED1, SPRY2, SRMS, SSH3, ST6GALNAC3, STEAP1, STEAP2, STXBP6, SUCNR1, SVIL, SYCP2L, TACC2, TBC1D3, TBKBP1, TBX15, TENM2, TENT5A, TESMIN, TFCP2L1, TFPI, TFPI2, THEMIS, TIAM2, TIMP2, TINAG, TJP1, TLDC2, TLN2, TLR2, TLR3, TLR4, TM4SF19, TMC3, TMEM119, TMEM176A, TMEM176B, TMEM91, TMEM98, TMPRSS3, TMT1B, TMTC1, TNFRSF11A, TNFRSF11B, TNFRSF21, TNFSF15, TNN, TNNC1, TOX3, TPD52L1, TRIM29, TRIM31, TRIM49B, TRIM55, TRIM71, TRIM9, TRNP1, TSPAN1, TSPAN5, TULP2, UGT2A3, UGT2B7, UNC13B, USP17L15, VIL1, VNN1, VSTM4, VWA5B2, WDR17, WNT16, WNT2, WNT6, ZBED2, ZDHHC14, ZFP28, ZNF135, ZNF503, ZNF559-ZNF177, ZNF880

Column: pnas.2114314119.sd05.xlsx-Dataset_S5A-AOA2-P2
Genes (307): ABCA1, ACE, ADAMTS10, ADGRE2, ADM, AEBP1, AFAP1L2, AICDA, AKAP12, ALOX15B, AMER2, AMT, ANK2, ARHGAP25, ARHGEF5, ARL4C, ATP2B4, ATRNL1, BAG3, BCL11A, BIRC7, BMP8A, C11orf21, C17orf107, CAPN14, CAPN5, CBS, CCDC110, CCDC149, CCDC74A, CCNI2, CD200R1, CD28, CDC42EP5, CDH1, CDH22, CEACAM21, CHRNE, CHST2, CIROZ, CLCN4, CLDN23, CLMB, CMKLR1, COL6A1, COL6A2, COL9A3, CORO2A, CPLX1, CPNE2, CREB5, CRTAM, CRYAB, CSF1R, CTAGE15, CTAGE4, CTDSPL, DAPK2, DBN1, DBNDD1, DMKN, DNAH17, DNAH8, DOC2A, DTHD1, ELFN1, EMILIN1, ENDOU, EPB41L4B, ERAP2, FAM153A, FAM167A, FAM171A1, FAM241B, FAM53A, FCGRT, FES, FMNL2, FOXA3, FYN, GADD45G, GAP43, GDF11, GLIPR2, GMPR, GPR146, GPR153, GPR157, GPR160, GRAP2, GRIA3, GRIK5, GRM3, GSTM3, GSTT2, GSTT2B, GTSF1, HAVCR2, HHEX, HILPDA, HMOX1, HMX2, HMX3, HNMT, HOPX, HS3ST3B1, HSBP1L1, HSPA12B, HSPA6, HSPG2, IFITM3, IFNLR1, IL12RB2, IL18, IL23R, IL6R, IL7R, INPP5F, JAKMIP1, JAM2, KANK1, KBTBD12, KCNA1, KCNA6, KCNC3, KCTD15, KCTD19, KDELR3, KDF1, KLF7, KLHL29, KRABD1, KSR2, LAMP5, LAPTM4B, LDLRAD2, LDLRAD3, LGALS14, LGALSL, LGSN, LILRB4, LMO2, LPAR4, LPAR6, LRP4, LRRC32, LRRC34, LRRC75B, M1AP, MAPK13, MARCKS, MATK, MCF2L, MED12L, METRNL, MGAT5, MMP14, MMP25, MOK, MYBPC2, MYO1D, MYO1F, MYO7B, NCS1, NDRG1, NEFH, NFIL3, NIBAN3, NIPAL1, NLRP2, NMUR1, NR2F2, NR4A1, NR4A3, NRIP1, NUAK2, OR2A4, OSBPL10, OVOL1, P2RX1, P2RX5, PAPSS2, PAX8, PC, PCSK6, PDE3B, PDE6G, PDGFRB, PEG3, PHKA1, PIEZO2, PIK3R5, PITPNM2, PKDCC, PLCB2, PLD4, PLEKHG5, PLPP2, PMEPA1, PNMA8A, PNPLA3, POU6F1, PPP1R9A, PRKCE, PRSS21, PSMA8, PTPN3, PTPRJ, PTPRO, PXDN, RAB31, RAI14, RAP1GAP, REEP2, RETREG1, RGCC, RGL3, RGS6, RHOD, RNF130, RNF43, ROR1, RPH3AL, RTL3, RUMY4, SALL2, SEL1L3, SEMA5A, SERF1A, SERPINB10, SETBP1, SETD7, SH2D4A, SH3BP5, SIGLEC6, SLC12A3, SLC17A7, SLC23A2, SLC41A1, SLC44A5, SLC47A1, SLC7A7, SLC8A1, SLC9A2, SMAGP, SMIM1, SMIM11, SNCAIP, SOX8, SPTBN2, SRRM3, SSH3, STAT4, SYBU, SYT12, TAC1, TACSTD2, TAMALIN, TBXAS1, TBXT, TERT, TESMIN, TEX15, TFCP2L1, TGFBR3, TGIF1, THEM5, TIE1, TIPE3, TMEM163, TMEM204, TMEM65, TMPRSS3, TMT1B, TNFRSF19, TNS3, TP53I11, TRIB2, TRO, TRPM2, TSC22D1, TSKU, TUBA8, TUBB2B, UBASH3A, UBASH3B, UGT8, USP53, WNT16, WNT3, WNT7B, XCL1, XCL2, XYLT1, ZAP70, ZBED2, ZNF112, ZNF114, ZNF229, ZNF492, ZNF532, ZNF559-ZNF177, ZNF577, ZNF629, ZNF69, ZNF853, ZNF879

Column: pnas.2114314119.sd05.xlsx-Dataset_S5A-AOA2-P3
Genes (366): A2M, ABHD14A-ACY1, ACBD7, ACKR2, ACKR4, ACP3, ACTN3, ACVRL1, ADAMTS7, ADGRB1, ADGRL2, ADM, ADPRHL1, ADRA2B, ADSS1, AFAP1L2, AGRP, AICDA, AKAP12, ALDH1L2, ALOX15B, AMOTL2, AMT, ANKEF1, ANKMY2, ANKRD18A, ANXA1, APELA, APOL4, ARHGAP25, ARL4C, ARMC3, ASRGL1, ATP10A, ATRNL1, B4GALNT1, BAHCC1, BANK1, BCAS1, BIRC7, BMP4, C11orf96, CA2, CADM1, CADPS, CAV1, CCDC110, CCDC149, CCL3L1, CCL4L1, CCL4L2, CCNJL, CD14, CD28, CDH17, CDKN1C, CELSR2, CELSR3, CEMIP2, CEP112, CFAP46, CFAP54, CGNL1, CHI3L1, CHST4, CIROZ, CKMT1B, CLDN10, CLEC2B, CLEC4D, CLGN, CLIC5, CLU, CMA1, CNNM1, COL22A1, COL23A1, COL27A1, CORO6, CPLX1, CST7, CTAGE15, CTF1, CXCL14, CXCL8, CYP11A1, CYP2S1, CYP7B1, DCAF5, DENND1B, DHRS9, DISC1, DLG2, DNAH17, DNAJC25-GNG10, DPY19L2, DPYSL3, DSC3, EDNRA, EFR3B, EGFL6, EHD2, EIF4E3, ELAPOR2, EMX1, ENAM, ENTREP1, EPB41L4B, EPHB2, EPOP, EREG, ESPNL, FAM184A, FAM43A, FBLL1, FBN2, FES, FGFBP2, FOSL2, FRMD6, FUT1, FUT7, GADD45G, GALNT5, GARNL3, GATA4, GEM, GIMAP1, GIMAP1-GIMAP5, GLB1L2, GLIPR2, GNB4, GNG8, GNRH1, GPR160, GPRASP2, GPX7, GRID2IP, GRM3, GSN, GSTT1, GSTT2B, H1-4, H1-5, H2BC3, H3C13, HEBP1, HILPDA, HLA-G, HS3ST6, HSFX1, HSPG2, HTR6, HTRA3, IFNLR1, IFTAP, IGF1R, IGF2BP1, IGFBPL1, IGLL5, IGSF9B, IL18, IL1A, IL1RAP, IQSEC2, ISL2, ITIH3, ITK, JPH1, KCNK6, KCNV2, KDELR3, KLF12, KLHL32, KRTAP17-1, KRTAP29-1, KSR2, LAMP5, LDLRAD2, LEF1, LGALS14, LGALS9B, LGSN, LHX1, LIMS2, LIPG, LIPN, LMO2, LOC391322, LOXL3, LPAR6, LPP, LRRC26, LRRC34, LVRN, LYPD6B, M1AP, MACROD2, MAEL, MAFA, MAGI2, MAPK4, ME3, MESP2, METRNL, METTL27, MLC1, MMP11, MMP25, MOK, MT1G, MTCL3, MYBL1, MYBPH, MYEOV, MYO15A, NBPF3, NDRG1, NEBL, NEFH, NHSL2, NKAIN1, NLRP4, NPNT, NPTXR, NR5A1, NSG1, OAT, OLIG1, OSBPL10, OXCT2, PADI4, PAX8, PCDH9, PCDHGA12, PCDHGB1, PCSK6, PDE4D, PDGFD, PIGR, PITPNM2, PITX2, PLBD1, PLXDC2, PLXNA4, PLXND1, PMEPA1, PPARGC1A, PPM1N, PPP1R3C, PRKCA, PRUNE2, PTCH1, PTGR1, PTPRD, PVR, PXDC1, PYGL, RAB32, RAMP1, RAP1GAP, RAPH1, RASD1, RASGEF1B, RCAN3, RFLNB, RGCC, RGPD1, RHOU, RIMKLA, RTL8B, RUMY4, S100A4, SAA2, SAMD5, SASH1, SBSN, SCIN, SCNN1G, SDS, SERPINA1, SETD7, SGK1, SIGLEC15, SLC23A3, SLC25A24, SLC41A1, SLC47A1, SLC6A14, SLC6A8, SLC9A5, SLCO2B1, SMPDL3A, SNX32, SOWAHB, SOX13, SPACA3, SPIRE1, SPTBN4, SPTLC3, SRRM3, SSH3, SSTR5, STARD8, STBD1, STK32B, STRA6, STXBP1, SVIL, SYNJ2, SYT12, SYTL2, SYTL4, TACC2, TAFA2, TANC1, TBC1D3H, TBX21, TBXT, TCF15, TCHH, TENM2, TENT5A, TEX15, TFCP2L1, TIAM2, TIPE3, TLCD4, TMEM63C, TMEM98, TMIGD3, TMPRSS3, TMT1B, TNS3, TPBG, TRIM55, TRIM69, TRIQK, TRPC1, TRPM2, TRPV3, TSC22D1, TSKU, TSPAN11, TUBA8, TUSC1, TVP23C, UBASH3B, UCHL1, UGT2B7, UGT8, ULK2, USP17L15, USP53, VIPR1, WDFY3, XK, ZAP70, ZBTB47, ZBTB8A, ZCCHC24, ZFHX4, ZNF502, ZNF703, ZNF730, ZYG11A
